Paper: PMC7341591
Gene lists read by software from the paper's tables and supplementary files (Rummagene). Names were converted to human gene symbols, whatever the organism studied; row order is not kept.

Column: 13023_2020_Article_1425.nxml--Gene_name
Caption: Genetic results are available in Tables 1 and **2**  Genetic results of UH patientsSPTA1ALAS2TRPV4ADARSEC23BHAMPHFECD46CFHCDAN1HBBPIEZO1KCNN4SPTBG6PDABCG8ADAMTS13SH2B3SCN9ASLC4A1ATP11CANK1
Genes (22): ABCG8, ADAMTS13, ADAR, ALAS2, ANK1, ATP11C, CD46, CDAN1, CFH, G6PD, HAMP, HBB, HFE, KCNN4, PIEZO1, SCN9A, SEC23B, SH2B3, SLC4A1, SPTA1, SPTB, TRPV4

Column: 13023_2020_1425_MOESM1_ESM.docx-1-Gene_Symbol
Caption: Mutations causing CHA have been identified in more than **1**  Additional file 1
Genes (69): ABCG5, ABCG8, ADA, ADAMTS13, AK1, ALDOA, ANK1, ATP11C, BPGM, C3, CASP10, CD46, CD59, CDAN1, CFB, CFH, CFHR1, CFHR3, CFI, CPOX, CYB5R3, DGKE, ENO1, EPB41, EPB42, FAS, FASLG, FOXP3, G6PD, GALT, GATA1, GCLC, GPI, GPX1, GSR, GSS, HBA1, HBA2, HBB, HBG1, HBG2, HK1, HMOX1, ITK, KCNN4, KIF23, KLF1, LCAT, LRBA, NT5C3A, PFKM, PGAM1, PGD, PGK1, PIEZO1, PKLR, RHAG, RHCE, SEC23B, SLC2A1, SLC4A1, SPTA1, SPTB, STIM1, STOM, THBD, TPI1, UROS, XK
